Paper: PMC8943981
Gene lists read by software from the paper's tables and supplementary files (Rummagene). Names were converted to human gene symbols, whatever the organism studied; row order is not kept.

Column: ijgm-15-3183.nxml--Name
Caption: screened out as prognosis-related genes. Additionally, 266 prognostic DEGs were identified in both datasets (**Table 1**)  Top 20 in Network and Number of Related ArticlesFN1FBN1COL3A1COL1A2COL1A1SPARCCOL5A1BGNCOL5A2LUMTHBS2VCANCOL4A1LOXCOL11A1FSTL1LAMC1FGGF5CDH2
Genes (20): COL11A1 THBS2 FBN1 FN1 COL1A2 LOX LAMC1 COL3A1 COL1A1 FSTL1 COL5A1 COL4A1 BGN FGG COL5A2 VCAN F5 LUM SPARC CDH2
